Paper: PMC11220558
Source: Rummagene, which extracts columns of genes from supplementary tables. Genes are given as human symbols even where the study used another organism, and not in the table's order.

Column: main.nxml-Table_3-Unnamed_0
Genes (5): IGSF11, MUCL1, RAB3B, SPINK6, TRIML2

Column: mmc8.docx-0-Unnamed_0
Genes (151): ABCA13, ADH1C, ADH7, AFF2, AGR3, ALDH1A1, ALOX15, ARHGEF26, ARL14, ATP13A5, BMP3, BPIFB1, BPIFC, CARD18, CASP14, CCSER1, CEL, CHRM3, CHST4, CHST9, CLDN3, CLGN, CLIC3, CNFN, CNNM1, CP, CRCT1, CSMD1, CSRP3, CST6, CWH43, CYP26A1, CYSRT1, DEFB1, DMKN, DMRTA2, DNAH11, DSG1, ENPP5, EPGN, EPHA7, FAM25A, FBN3, FGF19, FOXA1, FOXJ1, FREM2, GALNT5, GPC3, GPR78, GSTA1, HES5, HLTF, HNF4G, HSPG2, IGF2, IGF2BP1, IGF2BP3, IGFL1, IGSF10, IGSF11, JAKMIP3, KCNG3, KCNH8, KLK5, KPLCE, KRT1, KRT19, KRT2, KRT6C, KRT8, KRTDAP, LCE1A, LCE2A, LCE2B, LCE2C, LCE2D, LCE3A, LCE3D, LCE3E, LCE6A, LGALS7, LIPM, MGST1, MRAP2, MSI1, MUC4, MUC5AC, MUCL1, MYO3A, NCR3LG1, NFE2, NHLH2, NOS2, NRXN3, NTRK2, NTS, PAQR6, PCDH19, PCLO, PCYT1B, PEG10, PIGR, PLA2G2F, PNCK, PNLIPRP3, POU6F2, PRDM13, PTH2R, RAB3B, RAET1E, RAET1G, RASSF9, RIMKLA, RNF183, S100A7, SBSN, SHH, SLC22A3, SLC34A2, SLC6A11, SLURP1, SOHLH1, SOX2, SOX5, SPINK6, SPRR2B, SPRR2G, STATH, TEX15, TEX29, THSD7B, TMEM151B, TRIML1, TRIML2, UGT1A1, UGT1A6, UGT1A7, UGT1A8, UGT8, UPK1B, VSIG8, VTCN1, VWDE, WDR49, WDR72, WFDC12, WFDC2, WNK2, WSCD2, YBX2
